Gene lists read by software from the paper's tables and supplementary files (Rummagene). Names were converted to human gene symbols, whatever the organism studied; row order is not kept.

Genes (13): PSMD1 RPS13 RPS15 RPS16 RPS17 RPS18 RPS19 RPS20 RPS21 RPS23 RPS24 RPS25 RPS5
Column: Datasheet1.docx-4-No

Paper: PMC9732574
